Paper: PMC5198760
Source: Rummagene, which extracts columns of genes from supplementary tables. Genes are given as human symbols even where the study used another organism, and not in the table's order.

Column: vsi-32-141.nxml--Gene
Caption: GPx, SOD1, and CAT transcripts by 51.5% (P<0.01), 34.3% (P<0.05), and 41.9% (P<0.01), respectively (**Table 2**)  Relative mRNA expression levels of antioxidant enzymes and ER stress-related proteinsGPxSOD1SOD2CATATF4CHOPGRP
Genes (6): ATF4, CAT, DDIT3, GRP, SOD1, SOD2
